Paper: PMC5438626
Gene lists read by software from the paper's tables and supplementary files (Rummagene). Names were converted to human gene symbols, whatever the organism studied; row order is not kept.

Column: oncotarget-08-28008-s003.xlsx-Foglio1-Gene
Caption: from 5.0 to 96.7% of the reads. 16 cases (15.8%) showed mutations in the TP5**3**
Genes (18): KRAS CDKN2A POT1 PTEN ZMYM3 CHD2 DDX3X PIK3CA MYD88 XPO1 FBXW7 NOTCH1 SF3B1 BRAF ATM TP53 BIRC3 NRAS
